Paper: PMC8390474
Source: Rummagene, which extracts columns of genes from supplementary tables. Genes are given as human symbols even where the study used another organism, and not in the table's order.

Column: 41467_2021_25233_MOESM1_ESM.docx-4-Targets; 41467_2021_25233_MOESM1_ESM.docx-6-Target
Caption: BY4741 growth rates, the additional rewiring did not further impede cell growth (Supp. Figure **1a**)  Supplementary Information
Genes (5): ADH1A, ADH1C, ADH5, BDH1, GPD1

Column: 41467_2021_25233_MOESM4_ESM.xlsx-Supp_Fig_1-Unnamed_8
Genes (6): ADH1A, ADH1C, ADH5, ALG9, BDH1, GPD1
